Paper: PMC12015244
Gene lists read by software from the paper's tables and supplementary files (Rummagene). Names were converted to human gene symbols, whatever the organism studied; row order is not kept.

Column: 41598_2025_98840_MOESM1_ESM.docx-1-Supplementary_Table_2_Instrument_variables_of_age_at_diabetes_diagnosis_1
Genes (10): PTPN22 HLA-DQB1 CLEC16A VAV2 SLC44A4 INS TSBP1 HLA-DRA HLA-DQA1 OPCML
